Paper: PMC11765919
Gene lists read by software from the paper's tables and supplementary files (Rummagene). Names were converted to human gene symbols, whatever the organism studied; row order is not kept.

Column: 13578_2025_1355_MOESM1_ESM.docx-2-Targeted_gene
Genes (11): FGF2, VEGFA, WRN, GAPDH, COL2A1, HGF, SOX9, INPPL1, IL6, PDGFA, INPP5D
